Source: Rummagene, which extracts columns of genes from supplementary tables. Genes are given as human symbols even where the study used another organism, and not in the table's order.

Genes (6): RPS19 RPS13 RPS15 RPS17 RPS21 RPS18
Column: NIHMS779629-supplement-1.docx-0-Page
Caption: cells, the hybrids were non-toxic producing cytotoxicity values similar to other penicillin antibiotic controls (**Supporting information, Table S1**)

Paper: PMC5116011
